Source: Rummagene, which extracts columns of genes from supplementary tables. Genes are given as human symbols even where the study used another organism, and not in the table's order.

Genes (15): TNF TP53 IL10 CCL2 FOXP3 STAT6 IL7 PCOLCE2 PCOLCE FOS IL1B IL3 IL6 GLI1 IL2
Column: Table_8.xlsx-Sheet1-Unnamed_1
Caption: possible driver molecules related to the phenotype of lesional Tfh cells in IgG4-RD ( **Supplementary Table S8A**)  Genes selected by iPathwayGuide analysis to predict regulators of DP-Tfh cells based on the transcriptomes of GC-Tfh cells, including DP-Tfh cells and SP-Tfh cells. (A) IgG4-RD Tfh cells vs. tonsillar Tfh cells. (B) Tonsillar DP-Tfh cells vs. tonsillar SP-Tfh cells  Click here for additional data file

Genes (18): BCL6 CCL20 GAPDH CD8A CRTAM CD8B EOMES CD4 POU2AF1 GZMK IL21 GZMB GZMA FASLG PRF1 IL10 CD70 IFNG
Column: Table_4.xlsx-Sheet1-Unnamed_1
Caption: System (Roche, Basel, Switzerland). The PCR primer pairs and probes used are summarized in **Supplementary Table S4**  PCR primers used in this study  Click here for additional data file

Genes (18): EOMES CD70 CD40LG CD19 IL7R NCAM1 IL7 CD27 CD24 CXCR5 CD4 CD28 FOXP3 CD8A SDC1 CCR6 IL2 CD38
Column: Table_3.xlsx-Sheet1-Unnamed_1
Caption: and immunohistochemistry as well as reagents used for in vitro studies are summarized in **Supplementary Table S3**  List of antibodies for flow cytometry and immunohistochemistry, and reagents used for in vitro experiments  Click here for additional data file

Paper: PMC9452889
